Paper: PMC7956745
Gene lists read by software from the paper's tables and supplementary files (Rummagene). Names were converted to human gene symbols, whatever the organism studied; row order is not kept.

Column: ijms-22-02305.nxml--Enzyme
Caption: in diseases such as breast cancer [83], prostate cancer [84], and ovarian cancer [85] (**Table 5**)  Classification of major histone demethylases (HDMs) and endometrial cancerKDM1AKDM1BKDM2AKDM2BKDM3AKDM4AKDM4BKDM5AKDM5BKDM7BKDM6AKDM6B
Genes (12): JMJD1C, KDM1A, KDM1B, KDM2A, KDM2B, KDM3A, KDM4A, KDM4B, KDM5B, KDM6A, KDM6B, PHF8

Column: ijms-22-02305.nxml--Unnamed_0
Genes (18): HDAC10, HDAC2, HDAC3, HDAC5, HDAC6, HDAC7, HDAC8, HDAC9, KAT2B, KAT5, KAT7, KAT8, SIRT2, SIRT3, SIRT4, SIRT5, SIRT6, SIRT7

Column: ijms-22-02305.nxml--Synonym
Genes (12): KDM1A, KDM1B, KDM2A, KDM2B, KDM3A, KDM4A, KDM4B, KDM5A, KDM5B, KDM6A, KDM6B, PHF8
